Source: Rummagene, which extracts columns of genes from supplementary tables. Genes are given as human symbols even where the study used another organism, and not in the table's order.

Genes (2193): PGAM1, RBMS1, EPHA2, FASTKD3, CCN2, SRP19, CD36, APOC2, CFAP36, NIBAN2, CRY2, TUBB1, UGT1A1, RGL1, PANX1, LRRFIP2, TMC1, HMGCL, IL16, RNF11, PSMB3, EIF5, SRSF11, TNPO2, COQ8A, CXCR2, KLHL21, LAMB3, ORMDL3, KITLG, FUBP1, MLPH, PUS10, OSBPL7, CCDC88A, CPSF6, PDCD1LG2, ASPN, STEAP2, PTN, DST, NCKAP1, WDSUB1, CACNA2D1, CYB5R3, RNF4, BOLL, MKNK2, PITPNM1, RSF1, FKBP14, APOBEC3C, SRC, SMG1, RFTN1, ATP5IF1, H2AC1, RHAG, IRF4, CTSD, SCG5, GPX6, CTSO, PAK2, NR1D2, TRPV4, ATP6V0C, PPP6C, SHC4, IL21R, VWA2, TMPO, DHX57, RAP1B, SLC7A7, GPR132, HOXD11, PNN, CD151, CDS2, AKTIP, PGS1, CAMK2A, STC2, PPP1R14B, KIF5B, CLDN4, MT3, IL6R, HAPLN2, MPHOSPH9, EVI2A, DPPA3, ATG4B, GMEB2, XRRA1, ROS1, KCNJ15, RHBDD1, KRT16, TBC1D4, WASL, SLC7A11, RGS1, ALOX5AP, TMEM64, WNT5A, PNPLA8, PLEK, TMEM174, TREX2, FLI1, GADD45GIP1, PPP1R10, FBXO30, PYGO2, SMARCAL1, BDKRB2, ITGAX, BET1, ELL3, MGST2, RGS14, EBPL, FOXA2, CHPT1, TSC22D2, NBR1, PFKM, SIK2, PCDH7, PHLDB2, UBE2D2, QTRT2, TINAGL1, SMNDC1, ZFAND2B, SLC35G1, IL3, LSP1, GNAT2, GNG7, GATAD2B, PITRM1, PKD1, TNRC6A, THOC2, JAK1, SPCS2, PLEKHH2, SRP9, GAL3ST1, CLDN23, ARHGAP28, MAPK9, RNF183, UBE2F, ANGPT2, NOTCH1, LNPEP, DAGLB, OCLN, TMEM209, TTC4, PIK3CA, TNKS2, COX6C, HNRNPU, HEY2, PAPOLB, MYPN, PAM, TICAM1, GPX1, NTF3, WNT6, BCL2L11, RASGRP4, TRPV6, ADORA1, LAT, SLC6A17, APOE, SPAG1, BZW1, MPP1, RELN, DDX19A, LONRF2, FOSB, FSHB, ERBB4, ERBB2, PRDX1, MACROD1, CPA1, ZFAND5, SYTL2, WBP4, ID1, DENND4C, ANKHD1-EIF4EBP3, ELK1, OGDH, FOSL1, SPART, GSR, WWC1, ZBTB44, AKT2, SLC4A9, MAP2K1, SHB, PLCB3, IFI44, ILF3, SUGP1, GABARAPL1, PARP10, PHKG1, MMRN2, SERPINE1, BBOX1, RPS6KA2, TNFRSF1B, CAVIN2, FOXO1, ARMC1, TRIM6, HDAC3, HGD, RELL2, TRA2A, SNAPC3, ABI2, ADAMTS5, CPSF2, ANGPTL1, OSBP, FSCN2, TIMELESS, STX6, ZDHHC24, CLTC, ABCB6, GAST, TXNRD2, SLC25A28, NDUFA5, GLI2, NDEL1, PIAS3, LYSMD3, RASSF6, GPATCH1, FGG, PRKACB, GPC5, SMAD3, ERBB3, TFB2M, SLC22A5, STON1, TGM1, TNFAIP2, COPS7A, NTSR1, CSE1L, NEK6, CNTN1, LDHD, RHOQ, CYP20A1, USP38, CRISP2, OSMR, SRSF3, INTS6, RASGRF1, LIMS2, CTSK, NFE2L1, CCS, RAD50, KRT8, THUMPD2, EREG, SEC16B, ANKRD23, SLC36A3, ESD, STAT4, SPNS1, RPS21, PDIA4, MYO5C, NGFR, PPP4R1, MAPK1, NOTO, HNF4G, CD101, FEM1C, TPP2, INTS7, GSTM2, HES1, APOA4, IFT57, NUF2, DUSP2, SLPI, INSIG2, CEP89, DLX6, HLF, TRIM75, C1RL, CCL24, LARP6, CNIH3, TARS1, HDAC5, NUDT12, MCEE, ADHFE1, CDC45, BNIP1, CUL2, CPA2, MAP3K3, PLA2G4E, KCNV1, SMARCA2, SMYD4, GPHN, SLC25A33, KRT9, EPHX1, GNG11, PROCR, KLHL30, DIO3, PSMD5, MATN3, VCAM1, PSME4, ADH7, PCBP2, STK31, VDAC3, KAZALD1, APOBEC4, CACNA1H, JADE1, MPHOSPH10, HOMER3, GSS, CLASP1, FOSL2, GBE1, SPRR2F, APOBR, NUDT13, RPL8, ATOX1, ATAD5, COL18A1, GAA, FNBP1, RBM43, SPATA2, GSX2, SFXN5, KCNE4, TEK, TSC22D4, MCC, GRB2, SLC39A10, MAST2, SNX22, MOB3B, KRR1, NETO2, SPRR2B, TRHR, GATD1, IFIT3, POP1, PSMD1, PIGK, LY96, IL6, STMN1, LPL, PUS7, MRPL13, TGM5, BRAF, VAV3, TRIM25, ARHGDIB, MAP2K7, KIF6, ENC1, NME4, REST, SOAT2, SCAF11, KRT77, LRIG1, CRP, MYOZ3, SLC8B1, GIGYF1, NGLY1, CD300E, MAT2A, PIGT, NFKBIZ, RAVER1, SNAP25, FRMD6, IFT81, CNP, DNAJB1, GPR84, HACD4, PRKAR2B, FLCN, BMPR1B, UHRF1, TIRAP, MLANA, CSNK2A2, ASIC5, SMYD1, AHR, NAV2, RPS14, KRT83, WNT3A, B4GALT6, PIK3C2G, PHIP, DPF2, NFAT5, GSTM5, VARS1, ELK3, ELP3, CLN5, SBNO2, VAPA, NMB, PRRT1, SMC5, RNF141, TSEN2, CAPN7, SBNO1, PIGL, ORMDL2, NMRAL1, MAP2K3, NUP88, CHRNA7, TOX4, VEGFA, KIF2A, SOCS5, HAS1, UBE2L3, ST3GAL3, ROBO1, PDK1, BMP6, YPEL1, SIRT4, RPA1, TERF1, MTIF3, CXCL2, HGF, POLR2L, SMOX, CSAD, IL18BP, SAFB, SERPINB9, LAMC3, NAXE, STARD13, TTC22, ANKAR, LAMB4, IFNAR1, CHD1L, RARRES2, CACNB4, FZD6, SELL, SUCLA2, DUOXA2, CACNA1D, JADE2, IMPA2, GPLD1, ELL, CRY1, SGO2, STK40, LRP4, HTATIP2, GDI2, ADO, SCAF4, BAG3, ADRB3, RB1CC1, SPATA4, CACNA1E, NUMA1, GALR1, CREG1, SLC38A7, EIF4E, PLA2G4A, THYN1, PPP6R2, PDGFC, GNG12, IFIT2, APOF, SLC16A6, SALL2, KEL, IL21, APOA1, TNFRSF1A, EPOR, LEMD2, LIF, TGFB1, VEGFB, SLC6A5, CLEC5A, PGM5, LRBA, CACNA2D4, ANK2, GTF2A2, GSTA3, TRPC7, HOXD13, RAB3D, RAP1A, TES, HS3ST6, TPM1, CACNG1, PPBP, THAP4, GM2A, RBMS2, VPS4A, PELI3, RDH10, GNA15, CSF1R, KDELR2, DNAJC5B, SOD2, ANGPT4, FCSK, ACADL, BMP8A, SLC6A6, VPS45, ARAF, RGS10, FOXJ2, IRS1, ADGRG7, ARMC7, EFEMP1, PGF, MMP24, FGFR3, TLR7, HSPB8, RRM2, DCLRE1C, GZMM, GTF3C1, FZD2, FURIN, MXRA7, GLB1L, CGGBP1, IL2RA, KCTD19, TANC1, GAS2, HSPA1A, DPPA2, ARFRP1, SLC25A25, GSTT1, ITPKC, PAX4, CACNG5, LRGUK, VCPIP1, SCYL1, HSPA1B, TGFB2, GLS2, SELENOW, RNASE12, PRDM9, ERAS, SLC25A13, MTOR, MRPL32, GABARAPL2, CDC50A, EPHB6, CAVIN3, CHAD, PCYT1A, IKBKB, ORC2, KCNH3, RAC1, NOX3, ST3GAL2, ARHGAP6, UBA3, SPATC1, KDR, SLC16A9, TMC2, PARP16, RFTN2, CDK15, ABL1, PIK3R5, TRIM10, TXN, H1-2, SQSTM1, NKAIN3, KRT28, PRKCA, SSTR3, RPL10A, RASGRP2, ETV4, MAFF, IL4, ZFP36, GSTA2, PIK3IP1, ACBD7, CASP1, MMP19, IL2RG, SYT4, GAS2L3, MRPS18A, TRPC6, MPHOSPH8, SPDL1, TAX1BP1, EDEM2, DCTN4, RASGRP3, JUNB, YEATS4, IL2RB, SNRPB2, RBL1, NECTIN4, MDM2, PRDM10, FTH1, CACNB3, CAVIN1, CYP7A1, MAPKAP1, PON1, ZFAND6, SPINK6, PDGFRA, RPS7, TXNRD1, RBM11, PSMA8, GMCL1, BCAS1, NQO1, MICU1, SPO11, CNIH2, ESM1, NDUFB3, MEF2D, IRF1, RECK, CST8, ARHGEF12, PTGIS, HACD3, PPM1E, EHD4, CACNG2, XBP1, MAPRE2, ADGRV1, KRTAP9-3, RALB, THBS1, FMN2, RPS6KB2, APOD, TMEM101, DARS1, LAMA5, PTCD3, FTL, RND3, CTNNA1, KRT39, CACNA2D2, AMZ2, LMOD2, ERBIN, PDZD2, GCNT2, APOL1, SLC25A12, GLRA3, TMBIM1, IL1R1, SPRR2E, ARFGEF2, EIF2AK3, MYL6, STK10, GSTM1, ACADM, SRF, LAMP1, CLPTM1, H2BC1, CDX1, HOXC12, ACAA2, PNPO, MTUS1, DAP, CDKN2B, TSG101, DAZL, ARL6IP5, PRKN, RPS27, YWHAE, ANKRD44, IMPACT, CSF3R, POP7, OVOL2, EVI2B, NUP43, TMEM205, MLYCD, RMI1, SNX19, MRPS10, YWHAG, CXXC5, SP1, PCOLCE2, TIMM10, TALDO1, JAK2, ABHD2, COTL1, TUBGCP4, CKS1B, RENBP, CALM2, KCNQ5, RHOD, SLC27A1, CBLC, TGM3, LIMCH1, DMRT3, SKAP2, NRG4, KCNAB1, LYZL6, USPL1, TAFA1, ERP29, PDLIM7, OSM, RARA, POFUT1, STX17, ACTR10, PXT1, THRSP, MGAT5, CEP70, CTSB, CCDC80, PAX3, EGF, SHISA4, BAX, EFHC1, PTH2R, LRRC40, VPS18, IL7R, FSTL1, DRAP1, FAT3, SLC19A2, COPZ2, SYT2, NCF2, GRIP2, PTGIR, EXOC6, FOLR2, SERTAD3, TTC27, LRIG3, TMEM179, ERN1, TNFSF4, WDR33, CAPN12, KBTBD12, TNXB, ANXA4, DLG5, IPO13, HOXB4, PTPRS, PPP1R14D, AP1S3, NRG1, SDCCAG8, SNX24, PDE7A, LBH, GSTA4, HINT1, SERINC2, KCNJ8, GPR22, KLHL2, ABCC5, MRPS26, GPX5, PTPRCAP, KRT4, AKAP7, LSM14A, BMPR1A, RPL7, ATP23, SLC30A5, COL14A1, SH2D5, LDAF1, CMTM7, PSMA5, LHFPL4, GAPDH, GAL3ST4, NTRK2, ALDH3A1, ATL3, FGFBP1, SH3RF2, HOXB5, APOC3, IGSF11, SLC11A1, ARPC1A, MAP3K13, FOS, HOXC6, TJP1, PTPRB, IFNG, FIGNL1, RUFY4, PCDHB11, HSP90AA1, CCR6, METTL1, ALKBH5, PIK3R3, GPR21, YKT6, PHKA1, PSMG2, NFE2L2, PTPRM, PIP4K2B, CASD1, MYO1B, CAT, SHC2, ACOXL, ASB1, EEIG1, GPNMB, ROCK1, HSPA4L, EMC2, SVEP1, CDC42SE1, CENPU, SNX7, ZDHHC20, COQ7, ACTN4, HIVEP2, KRT17, LRRC59, CACNA1G, KPNA4, ABCC10, ANKRD9, BCO1, GATB, CBLN4, LAMB1, ODF1, CXCL10, HFE, FLT1, RANGAP1, CD82, WDR81, TSPAN3, FECH, APOH, SPAG9, PGA5, MCUB, VDAC2, CACNB2, NRG3, KRTAP1-3, PARD6G, ADSS2, CHAC1, SYVN1, TMEM33, VDAC1, CH25H, TRIM2, CNOT3, BACH2, OSGEPL1, TXLNB, MGAM, KLHDC8A, IL2, TASP1, ADORA3, SMARCA4, ADGRL2, MTBP, DRD3, ERGIC1, TAFA3, IQGAP3, FAABTP, ABHD4, SLC12A1, RXRA, DRC4, BCL9, KIFC3, FLNC, CACNG8, ATF1, FASTKD1, FMO3, CENPF, PDK2, CUL7, MRPL14, SYT1, SEMA3E, TAT, NRAS, ID4, PRKCI, HSPB1, SF3A3, ABI3BP, FBXO31, SLCO2A1, AKT1, APOB, WASHC3, MEIS1, CRIP3, CTR9, DNAJA3, LMF1, RPAP1, TTC24, RCOR3, STXBP5, GCLC, POLA2, APOL3, PLAUR, PRKAB1, USP10, DUSP4, TMEM106B, LRRC4C, AGL, SOAT1, HPN, CLIC5, SAA2, KIF5A, BBS9, IHH, TGFBR1, HBEGF, PIAS1, SPHK1, PREPL, SPATA13, CDKN1A, SLC3A1, RPIA, MRPL38, PPA2, GPX4, RIDA, OIT3, MC3R, HOXD12, RRAS2, CDH22, CREBBP, PKM, E2F1, MLKL, CSTB, TGFBR2, MLLT6, EVX2, ABCB10, CXCL5, NLK, SIGIRR, SLC12A6, NUMB, ABCG5, MDFIC, AIM2, TRAFD1, YWHAB, CDK19, FRS2, IKBKG, CBR3, DTNBP1, PPP1R8, ATXN3, CXXC1, TCP11, RFX5, CEP76, GTF2H5, NR3C1, TNFSF14, MAPK8, TOR1A, FAIM2, CDH11, COL4A1, BLM, PTPRA, TKT, STAB2, APOL5, TCF4, KIF2C, SLC25A38, TYW1, HMGB2, AKR1C1, KRT14, DDC, DRD4, SH3GLB1, CD68, KAT8, KCNN2, GPR150, CHST5, PDCD1, GNGT1, SERPINB13, SH2D4B, PIK3CD, PDGFB, IL4R, CCDC90B, RPS3A, BMP7, JPH1, TMEM255B, MPEG1, ZC3H11A, NCOA6, MAL, CLN6, ACYP2, EIF4EBP1, TFPI, CDADC1, CCND1, RPH3A, PHF20, SOX17, METTL3, RAB18, ATG10, MPI, TMEM17, C2, TRIM6-TRIM34, CALCRL, DOK6, HCK, PGD, PACRG, IK, DTX2, FASLG, CCN1, IL7, SECISBP2, METTL27, SLC71A2, ABCB9, ATP9B, FES, GSK3B, DPP4, HMOX1, ADAMTS18, CDH6, SIRT7, SCN4A, B3GALT2, RIT1, CCDC107, DAAM2, PIK3R4, LIPI, CASP12, TIPRL, LRP8, MBD4, ST6GAL1, PCCB, CYP7B1, SLC14A1, H6PD, F11, FASTKD2, CACNA2D3, HACE1, CFDP1, SNX32, GPX7, POLR3G, ARPC1B, TRIT1, NUP50, ADAM23, PPCS, APOL6, VASN, PNKD, SORD, POMP, ABCF3, PKHD1L1, BCL2L15, KCNMB4, MAP3K9, TBK1, NFKB1, SMPD4, RAB11FIP5, TNNT2, RPN2, BUB3, USP50, CD302, MRGPRX1, PIM1, RNF139, TAB1, ARSI, UGDH, BLCAP, GAL, ATP6V1E2, BRCA1, SYK, SLC9A1, LIFR, FBF1, USP9X, CNKSR3, PIK3CB, CCL1, SNAPC5, PIK3AP1, ABCC3, DLX2, KLHL27, TRPV2, CDCA3, HECA, PRKAA1, PPIE, PSMB4, SUB1, HEXD, CTSZ, INS, DNM2, MTARC1, CDKN2A, ADM, PRC1, SLC31A1, MCM6, CSN1S1, CDK9, RRAS, RAB40C, CYP4B1, ALG11, TRIM15, RNF217, PSPC1, GXYLT1, PRIM1, RAI1, SYNPO2, PSMA2, ODF4, SEC63, RASGRF2, BMPER, PPARD, PTGFR, SFN, INSR, CS, HEPACAM, CLIP1, FLT4, ST18, SLC1A4, HINT3, IFT22, TMEM121, GSK3A, PIWIL4, IRAG1, IMPG2, NEUROG2, RFESD, FABP7, ATP13A3, WNT9A, CST6, ASB3, TEX15, PIK3C2B, APOBEC3D, APOLD1, PAK1, BIVM, MTTP, GNA14, TMEM154, CRK, GCLM, ASPSCR1, TBCEL, GCK, TPM4, TOM1L1, DLX3, PGAP1, FZD3, IL19, NOG, PRRX1, LRRC8E, MAB21L2, PAK6, HBP1, TMEM120A, SLC44A2, TSC22D3, METAP1, ADCYAP1, SLC20A1, BRCA2, AFF4, CHD9, CACNA1B, RECQL, SNX1, GALM, LARP7, FMO1, CEBPA, ADGRG4, SNAP29, CEP97, ABCC4, SLC11A2, DUOX2, TATDN3, VCP, TNFSF18, GFRAL, LNX1, SNX13, GTF3A, SVOP, FOXO4, SLC6A18, APPL2, MPP4, FXYD4, PLN, DBNDD1, MRPS18B, MRPL10, ERO1A, ABCA12, PRL, SNRPG, HOXD10, CALHM4, TIGD4, SPATS2, PAK1IP1, IFI35, LOXHD1, CRTC1, FAM111A, AEBP2, UPF3A, MAPK6, RORA, SPRED1, HIVEP1, ROCK2, IER3IP1, ADCY1, CLDN8, CDCA7L, MSMO1, RUSC2, BAD, KLHDC1, MDH1B, TSPAN2, ADCY9, DGKI, AGBL4, HSPD1, NDST3, E2F2, TLK1, EEF1AKMT1, FBXO15, UGT1A6, APOOL, COL4A6, LAMC1, EID3, ATP8A2, SLC45A4, IFT122, PCNP, APPL1, ADH5, SOD1, EPO, FKBP1A, ZBTB20, CLEC9A, TRIM7, UBE2O, DCAF6, AKT3, SLC67A2, TMEFF2, ANXA1, MOS, CCL26, SCPEP1, APAF1, LIN9, PTGES, ERMP1, ADAM10, ATF4, SIM2, KCNT2, PRRX2, CSGALNACT2, RBM25, YAF2, PRLR, NDUFC2, CLCF1, PRSS2, LGI1, ARHGAP35, JUND, SLX4, LAMA4, ANKRD1, ABCA9, PALB2, SLC6A9, RGS3, AQR, TMTC2, UBE2E3, PCDHB5, ERCC6L, PACS2, MACF1, COMMD6, SLC2A1, FPGT, TPCN1, CABP2, ARHGAP12, CD19, IFITM1, ESCO2, NGF, MMD, ENO3, RPS6, PHLDA1, MED4, KIT, NOTCH3, HIC2, GPR45, CLDN6, FAM3B, TPPP2, TMEM140, FGFR2, TRIM37, DUSP5, CETN1, STRA8, CIZ1, EMILIN3, THBS3, MIXL1, NLRP3, GSTM4, CUBN, UBE2V2, TENT4B, EIF4E1B, KLK14, DUSP3, STARD7, DHX40, UBC, NDUFC1, CORO7, FASN, SLC39A4, FKBP8, LCOR, MRPS27, GRTP1, MORC3, HOXC5, CSF1, DCTN2, IFNB1, TTLL8, CIDEA, LAMB2, TGFA, CD40, TYK2, SLC23A1, NUP205, PMF1, TG, DENND2B, KLRG2, SLC22A12, DNASE1, COPG1, HAT1, PEF1, APOBEC1, PRPF18, SPAG7, PSMF1, RELA, ITGB2, FBP2, DYNC1H1, HAGH, TMEM138, ADCY8, PGAM5, PIK3C2A, GOLGA2, SLC35D2, CCDC86, LYPLAL1, RNPS1, ELMO3, SFT2D1, STRN3, COL23A1, TEKTL1, GPRC5C, MAPT, SPRR3, FHOD3, AMIGO1, FKBPL, IGF2BP3, ZC3H7B, FHL3, MYH4, GAB3, YWHAQ, MBD2, MAPK10, PPP1R3A, ARPC2, PSMD11, SKA2, ELK4, RFX3, GPX3, HSPE1, DDX19B, COLEC11, VRK2, PRRG4, TIAM2, CALR3, SMPDL3A, ATP2A1, TMC8, USP20, DNAJB4, NCOR1, SLC46A3, CSF3, YPEL3, FKBP11, B3GNT2, PTPRJ, PFKP, SEMA5A, LAMC2, PLA2G12A, FBXL3, B3GNT6, MAMDC2, UBR5, HOXC13, MAPK8IP3, CLCN3, FHL2, STAT5A, SPRR1A, GAB1, PHYHIPL, GULP1, ACAD8, AFP, MPC1, CRELD1, SLC37A3, TAF13, RASGRP1, KIF5C, STYX, APOA5, EIF4EBP3, HRAS, RAB17, STC1, ZAP70, CYP24A1, STON1-GTF2A1L, USP21, SRXN1, USP49, AP1S1, RNF216, TACR2, TMC6, TBCE, SRPRB, STK33, UBE4A, HEXA, ECM1, APOM, GPR25, SMAP2, FGFR1, CCT8, HMGA1, TSPAN9, MMP9, CACNG3, MCOLN2, PDGFA, LOXL2, CLIC4, ESPL1, PLA2G4B, AQP4, RRH, MRPL58, TEX261, JAG1, SLC44A3, CRACR2A, KIF26B, CHD4, RXRG, WASF3, HGS, OLFML2B, SQOR, GPX2, PLCG1, GUCA1B, PDZRN4, KLC1, MBNL2, YWHAH, ANGPTL6, WASF1, ALDH7A1, RAB32, TEX10, BARD1, IL1B, SLMAP, SLC66A3, CD63, APCDD1, DAXX, SAAL1, KLRG1, RCVRN, KEAP1, ACYP1, PRKCD, APOBEC3A, MANBAL, EPHA10, OAT, RABEP1, HSD11B1, LOXL3, SEMA6D, PEDS1, CLCC1, OSGIN1, CPT1A, PPP1R12B, CACNG7, UBE2S, LAPTM4B, HSF1, MEGF9, DECR2, HYOU1, MOCS1, SIL1, STX16, NUP98, AADACL2, PAK4, CAMK1, APRT, PCDHB6, ETNK1, PCGF2, RNF138, PLEK2, GRPEL2, ANGPT1, EGFR, FAM124B, DUSP6, TBC1D8, PFDN4, SMC4, RAX, TLR4, STAU1, ARHGAP18, NINJ1, VPS33A, UBE2E1, RPS6KB1, DYRK3, SPIRE2, ACTG1, KIF7, ABCG8, GPATCH4, FLG2, NMT1, SLC25A26, PTGER4, FTMT, VPS13B, GRM1, UBL3, CFB, GCSH, RASA2, SMAP1, HSD17B6, STAU2, ADRB1, TMEM37, CBFB, BCS1L, PIK3R2, PPARG, CDC42EP5, DAD1, CACNA1C, PDK4, H2AJ, RAF1, TNFRSF12A, TLR9, TCEAL5, ALDH2, PPP1R1C, RWDD1, ATG16L2, PRDX6, APOO, R3HDML, LARS1, MYC, FETUB, CDKN1B, TLR2, GAS1, JAK3, RNF10, CACNA1I, WNT2B, C1QL4, MAZ, DNA2, CBLN1, GIPC2, RXRB, GALNT2, SNX4, LRTM2, IL3RA, FOXO3, NEXN, PTGES2, ZCCHC8, B3GALT5, CPB1, NF1, SLC4A5, NT5C3A, POLG, AREG, CCNG1, HERC3, CALCR, PTCD1, CLPX, STK16, ALDH3B1, DNAJC14, SH3BP5, AGR2, APOBEC3F, DPP3, FGFR4, KCNMB2, SLC35E4, GSTO1, MAGOHB, USF1, KIFC1, APH1A, GCC2, PSME1, KLHL23, PTTG1IP, APOC4, TBC1D23, USP5, FBXW8, APOL4, IGF2BP1, SLC35G2, ATP6V0A1, OTOR, PLA2G6, APOBEC2, NCK1, APOA2, MAP2K2, CNN3, RINT1, IGF1R, DBT, YPEL5, BLVRB, DIPK1A, RANBP10, PRKCSH, SSR3, UGP2, GHR, DCN, MINPP1, BAALC, NEMP1, PFN2, MET, PHYHD1, ZC3H15, SLC38A6, SHC3, EGLN2, MRPS17, SNTA1, ATP6V0E2, ORAI1, MAL2, TIMP2, SLC30A10, OSBPL1A, PGM2, CD300LG, CDC42EP3, CCN4, CHIC2, LMNA, POM121, FAM120A, SCYL3, SPG11, LGR6, MGST1, PBX1, H2BC13, MAPK3, CD207, NDRG3, PITPNA, NRXN3, DMC1, DUSP1, CPNE8, DPYS, SOCS6, FEM1A, EXOC4, CLCN5, BDNF, OLIG2, BMP2, OLFM2, PKP1, ALDH3A2, CYP2S1, FZD7, NUP153, PDK3, NCBP1, DNAJA4, EPHA6, PDGFRB, PRR13, SRSF5, IER3, AFG3L2, PTK2, PIK3C3, DPH5, MSTN, AOX1, NTRK1, FGF12, CTBS, ANGPTL2, IL33, PKP2, BLVRA, ST3GAL1, TCEA2, XKR9, OC90, RGMB, TUBB3, SMAD7, R3HDM2, PDHB, PSME2, SLC61A1, SPRED2, MAFK, YWHAZ, BACH1, CACNA1F, PPP1R9B, MANBA, L3MBTL3, FBXL19, VAV1, SASS6, PSMD6, RPL35A, FBXL5, SLC17A4, ABCC2, RASA1, HTR2B, ENTPD5, YIPF5, CYP2U1, SOS2, SGSM3, BMAL1, MSH6, TRRAP, AIF1, AARSD1, TXNDC5, PRKD3, HSP90B1, PSMB5, METTL8, TGFB3, CACNA1S, WDR12, APOBEC3H, MAPK4, PEBP1, CACNG4, USP25, MLH3, FBXO25, NALCN, PRR15, REEP1, SLC35D1, MAFG, RHOV, SNF8, CTSC, KCNS3, CACNB1, PTPRZ1, CBLN2, XPO1, NDUFV3, KRAS, CNBP, GPM6A, ATP6V1C2, DDN, DYNC1LI2, ATP1B1, PI4KB, DSE, ADAM21, POLR2J, GPR146, PAIP1, ASL, BCO2, CDK5R2, RNF149, MREG, CYP1A2, METRN, PDGFD, RTKN, GLG1, TSPO, ACOX1, IRS2, APOL2, DHX36, UBR4, GTF3C6, HEATR1, ATP9A, IBTK, ACOX2, FUT8, SHC1, NT5C2, CACNA1A, FCER1A, ASF1A, RIOX2, INS-IGF2, CD244, PAFAH1B1, AGO3, NR1I2, METTL21A, PDC, NEFH, HNRNPAB, CCNG2, DNAJA2, CSNK2A1, ITGA2B, IFT56, HMGB1, CDK5RAP1, PLCL1, TM9SF3, VGLL3, POLR2A, SPARC, RAB29, LAYN, TBC1D2B, TNS1, TRIB3, FAM3A, MAP3K4, ABCC1, IFFO1, CLDN18, COL4A2, MRGPRD, SCAMP1, IGF1, ANXA11, PLK3, TRAPPC12, IL1R2, BBX, POLR1A, DET1, APOC1, FKBP5, PDE1A, TMEM39A, PIK3R1, DZIP1, ETS1, NELFE, TXNDC2, HTRA4, TMEM63A, PIGN, TM9SF4, COPS5, KCNMB1, IFNAR2, ARMC9, IL1A, VASH1, GNA12, APOBEC3G, PARP8, KCTD13, RBPMS2, GJD3, ANKRD28, VPS36, PRPF4, VPS8, TRIM47, APOBEC3B, EIF4A2, CACNG6, SMARCC2, LGALS9, MATN2, STX1A, RTN4, CDKN3, TRIM16, BTRC, MRAS, GSTM3, MRPL33, ALDH1A1, F3, MTX1, TTL, EXOSC3, PIK3CG, CERS2, PAPSS2, BTC, PSMC1, CDK7, TMED10, ATIC, ARL3, ABCB1, IPO9, HSF5, SSH3, SPIRE1, SOS1, NPNT, IDH1, GPR174, CHMP4B, CDC42BPG, ARL4C, RHBDF2, ELMOD1, TROAP, SIAH2, ALS2, MAML1, OGA, SLC6A15, CLCN1, TMEM202, UBE2N, NDUFB4, RUNX2, JUN, BCL6, VIPR2, ZC3H4, COQ8B, ROPN1L
Column: oncotarget-07-75874-s002.xlsx-Sheet1-Table_S1_Identified_common_and_differentially_expressed_genes_associated_with_the_NRF2_network_following_immunotherapies_on_SKOV3_xenograft_tumours
Caption: regulated significantly (p≤0.05) following Trastuzumab, Pertuzumab and combination of the HER2-targeted immunotherapies (Figure 6A; **Supplementary Table S1**)

Genes (172): ENC1, CD300LG, JAK1, ATG4B, TMEM209, PSME2, TBC1D4, HACD3, MAT2A, ADAMTS5, YWHAB, NT5C2, GPATCH4, CDCA3, JADE1, CFAP36, LAMC1, MMD, WWC1, TJP1, DNA2, SLC6A15, TYW1, HAT1, MRPL33, MXRA7, ATIC, SPRED1, RDH10, IDH1, CPSF6, FSTL1, B4GALT6, SLC30A10, IFIT3, SMC4, APOE, OSGEPL1, IGF1, LAMB1, TMEM33, PRDX1, PHLDA1, AP1S3, PHLDB2, KRR1, MPHOSPH9, PRKCI, STRA8, PDLIM7, UGDH, OGA, SYTL2, SMARCA2, PIK3IP1, NEXN, ATP1B1, ASL, GSR, RPIA, PTGFR, DCLRE1C, PANX1, SUCLA2, NDUFB4, HEATR1, MRPS27, SF3A3, SIGIRR, NPNT, MACF1, CDK5RAP1, RGS10, YWHAE, CEP89, RASGRP3, KCNAB1, PNN, ACOX2, RECK, ENO3, LIMCH1, MMRN2, TARS1, POLR3G, ZFYVE19, NGF, TMEM106B, MMP19, TMEM64, SMG1, ZWINT, RBMS1, OSMR, LRP8, PDGFC, CCDC88A, PDZD2, GNG11, SKAP2, SHC4, TXNRD1, CAVIN2, LAMC3, PSMD1, FGG, CENPF, HEXA, PIK3R5, CDCA7L, CRY1, IL21R, SOCS5, HMGA1, UBR5, GCNT2, IGF2BP3, HSF5, SAA2, HSD17B6, GLB1L, PARP8, SKA2, CSGALNACT2, LAPTM4B, ERP29, ADGRL2, MSMO1, PGD, POP1, BZW1, BMAL1, RBMS2, NUF2, SLC6A9, NUP205, KITLG, SPARC, BLM, EPHA2, LONRF2, ERCC6L, CALM2, STARD7, MAPK1, TBCE, MLKL, MAPK9, ACYP2, CMTM7, NFKBIZ, MAPRE2, MTBP, PSME1, FBXW8, BDNF, FUT8, PIK3CG, PPARG, EIF5, CDH11, CDKN3, CSE1L, KDELR2, RFTN1, ZFR, CYP20A1, EVX2, B3GALT5, PRC1, GCK, SOAT1
Column: oncotarget-07-75874-s003.xlsx-Sheet1-Table_S2_Significantly_down-regulated_and_up-regulated_genes_within_the_NRF2_network_genes_following_the_different_immunotherapies_p_0_05
Caption: Trastuzumab, Pertuzumab and combination of the HER2-targeted immunotherapies (Figure 6A; Supplementary Table S1 and **S2**)

Genes (133): IL6R, PACRG, ROBO1, LOXL3, DBNDD1, LIMS2, ADCY1, IL33, CD63, MPP4, NRG4, DHX57, SCPEP1, RBL1, ALDH3A2, WNT3A, HBEGF, ACAA2, SELENOW, CNP, PDE1A, EPOR, LYSMD3, ST6GAL1, COQ7, PAK6, RTKN, APOBEC3G, TMEM154, PARD6G, GSTM3, GUCA1B, KRT17, KRT16, FOXO1, PRKCD, ALDH3A1, PDGFB, CASP1, RPS6KA2, USP21, CACNA1H, LOXL2, MSTN, PLEKHH2, CEBPA, TGM5, UGT1A6, LRIG1, LDAF1, KCNH3, RNF183, CRY2, SFN, GSTM1, FSCN2, CDKN1A, NINJ1, HPN, NAV2, FBXO15, RAB17, CACNA1F, DZIP1, ORMDL3, FAM124B, BLCAP, CNIH2, FMO3, ADGRV1, CACNA1G, TGM3, RXRA, GPX2, CSTB, GSTA2, CD151, ETNK1, GABARAPL1, STK31, NFE2L2, TSPAN9, CCNG2, KRT77, LRIG3, RHBDF2, ERBB3, RASSF6, DST, MAP3K13, FOXA2, LNX1, CCR6, STEAP2, CD82, C1QL4, SLC67A2, SYK, BBOX1, TRIM15, RAC1, TSPO, CYP2S1, GSTM2, SERINC2, CD36, LRRFIP2, RAB40C, IFT122, ANK2, NDEL1, SSH3, KCNN2, KRT14, BMP7, MRPS26, APOBEC2, GNA15, MAP2K3, JUN, KCNMB1, PRRX2, TFPI, SMPDL3A, PKP1, TMEM37, TRIM37, HOXC6, TRIM7, STC2, BCAS1, COQ8A, IGSF11
Column: oncotarget-07-75874-s003.xlsx-Sheet1-Unnamed_2
Caption: Trastuzumab, Pertuzumab and combination of the HER2-targeted immunotherapies (Figure 6A; Supplementary Table S1 and **S2**)

Genes (169): SMAP1, PRKCI, CFAP36, KRTAP9-3, SMAD3, CD300LG, VPS36, STRA8, ATP6V1C2, ZFP36, CENPF, IGF2BP3, GRPEL2, NUP43, APOBEC3F, TBC1D8, LARP7, RHBDF2, TANC1, NPNT, HSD17B6, SLC14A1, DCAF6, SMARCA2, TSC22D3, FEM1C, WNT5A, CD101, EIF2AK3, CDK5RAP1, LAPTM4B, SLC36A3, HOXC5, PIK3R5, EVI2B, CEP89, KIF5C, SOCS5, IK, PIK3R1, CDC50A, MLANA, STEAP2, SLC37A3, CTSK, SOAT1, UBE2D2, VPS45, SRC, PRL, STX16, GSTM4, CACNB2, MTBP, TOM1L1, MSMO1, ALS2, TXNRD2, TEK, B4GALT6, PHIP, ADHFE1, FOLR2, LCOR, SLC39A10, KCTD13, LIMCH1, SECISBP2, RIT1, LARS1, HMGB2, LPL, GXYLT1, PTGIR, L3MBTL3, ANK2, FAM111A, APPL1, ENO3, VAV3, NT5C2, PTH2R, SUGP1, PLA2G4B, VCPIP1, PRSS2, BAALC, TMEM33, ATP5IF1, PNN, REEP1, JADE1, HECA, PPCS, SNX1, CEP70, PCOLCE2, ADGRL2, PDGFRA, BBS9, CLPX, GUCA1B, ALDH7A1, FGF12, GAS2, BIVM, SMG1, SMAP2, DNA2, METTL3, PAM, CHD9, GSTM1, HNRNPU, DET1, RHOV, GPR25, ABCB6, NEMP1, PRKAA1, B3GALT5, OGA, EFHC1, MAPK10, RECK, PFN2, CACNA2D3, GCC2, FECH, RPIA, RPS6KB1, MCUB, TRPC6, GRIP2, TMEM106B, GSR, MDH1B, EVX2, UBL3, AGL, EXOC6, CPSF6, TPM1, UBR5, TRIM2, SPIRE1, LRBA, KIF6, KIT, IDH1, TBC1D4, CDADC1, ARHGAP12, BMAL1, LAT, SKAP2, HOXB5, HERC3, AKTIP, CRELD1, TBK1, STC1, ASB3, PAK1, ZBTB20, KCNMB4, HACD3, TRIT1, PFKM
Column: oncotarget-07-75874-s003.xlsx-Sheet1-Unnamed_4
Caption: Trastuzumab, Pertuzumab and combination of the HER2-targeted immunotherapies (Figure 6A; Supplementary Table S1 and **S2**)

Genes (176): UGT1A6, EIF5, MMP19, CYP2S1, HSPB1, VASN, TUBB1, TIPRL, KLHL21, SPHK1, PAK6, CSF1R, USF1, CACNA1F, IL2RB, KRT17, BNIP1, JUNB, PACRG, IL6R, SYNPO2, ABL1, HSF1, NAV2, MRPS26, NBR1, PARD6G, PTCD1, TSPO, IL4R, CD36, SFN, IL1A, PROCR, GM2A, SSH3, CLDN23, PRKCD, BLCAP, DNAJB1, IRAG1, KCNQ5, FGFBP1, IER3, ARPC1A, CDKN2A, TKT, C2, EDEM2, TXN, SORD, WNT3A, CD40, GNA15, CCDC86, VPS33A, PPP6R2, SRXN1, RXRA, APRT, MAPK1, IFNAR2, IFT81, HBEGF, MYC, IFI35, AIM2, CACNA1G, RASSF6, ELP3, KRT16, NMT1, TRIM7, MOCS1, CSNK2A2, CD68, TMC6, PSMF1, SIGIRR, CTNNA1, HSPA1A, DUSP1, NQO1, USP10, TBC1D23, SHB, ALDH2, SIRT7, BUB3, TRIM15, LAMC2, APOC1, FTL, SLC46A3, SERINC2, MLPH, SLC25A25, PRDX1, TICAM1, MAP3K9, FRS2, CSTB, MPHOSPH8, DNAJB12, TRIM47, THBS1, ERBB3, PAK2, CD151, JUN, CDKN1A, HEPACAM, DNAJA3, GAS1, GCNT2, NRG1, F3, SOX17, HSPA1B, CREBBP, DST, GSK3B, CALCRL, FEM1A, SYK, KRT8, FHL2, DDX19A, CTSB, CCL26, FAM124B, TXNDC5, SLC25A28, SERPINE1, GAL, YWHAB, YWHAH, BAG3, APOBEC2, PLEK2, NINJ1, FOS, MBD2, MACF1, PGAM1, GPX2, GPX4, ITPKC, HSPB8, FOSL1, KEAP1, MTX1, ELK3, VCP, HMOX1, RBL1, DTNBP1, SLC7A7, SLC20A1, NFE2L2, PNPO, LAMB3, CASP1, CSF1, TNFAIP2, DUSP4, ARFGEF2, GPR22, MAP2K3, CD82, NFKB1, TIRAP, FRMD6, GPX1, VCAM1, BLM
Column: oncotarget-07-75874-s003.xlsx-Sheet1-Unnamed_6
Caption: Trastuzumab, Pertuzumab and combination of the HER2-targeted immunotherapies (Figure 6A; Supplementary Table S1 and **S2**)

Genes (287): SLC39A10, NUMB, RECK, SLC4A5, TUBB3, HES1, SLC35G2, CXXC5, B3GALT5, FSTL1, USP25, MACF1, RAB18, TXN, PIK3R2, GBE1, SMAD7, NR3C1, CXCL2, KDELR2, TSPAN2, HNRNPU, YEATS4, FGFBP1, IL6, RASGRP3, NFKBIZ, ADM, IDH1, PSME1, TIPRL, POMP, DUSP1, RECQL, STRA8, CALM2, INSIG2, SLC7A7, TRIM37, BAALC, RAB32, IK, CDH6, PUS7, PRKCI, CACNA1B, VEGFA, TGM5, NRG1, PTGIS, BCL6, NUDT12, GAPDH, TRIM6, UBE2E1, PDK3, MPHOSPH9, CABP2, MLANA, GTF3A, SQOR, BARD1, MATN3, ADGRL2, MCOLN2, JUNB, PRPF18, JAG1, YAF2, MRPL32, TNFRSF1A, CAVIN3, MTBP, C2, CD68, PLA2G4E, ZDHHC20, PDE7A, OAT, HSP90AA1, ALDH7A1, PIK3IP1, IER3, SPRED1, CDKN3, UGDH, GPM6A, TGFA, MDFIC, ARPC2, FHL2, TMEM33, SPINK6, USPL1, AKT3, UBE2V2, RPIA, PPP1R8, TAX1BP1, OSMR, OSGEPL1, NDUFA5, EEF1AKMT1, AIM2, GDI2, MCM6, PIK3AP1, BMAL1, CSE1L, VCPIP1, SCYL3, MT3, CPSF6, AGL, CDS2, THBS1, RAP1B, RABEP1, TBC1D4, FKBP14, SOD2, SOAT1, RUNX2, BCL2L15, IFIT2, ITGB2, LBH, ADSS2, CNTN1, PLEK2, SH3RF2, CNBP, SNRPB2, STC1, HACD3, TARS1, SKAP2, HAT1, SLC36A3, CNN3, BZW1, CD40, BNIP1, FBXO30, UBB, MED4, RFTN1, IFT81, PTTG1IP, SNAP25, ADAM10, PLA2G12A, APOL3, ROS1, ADAM23, EPHA2, KRR1, MSMO1, APPL1, JAK1, UBE2L3, PPP4R1, PGAM1, TCP11, SNX4, CKS1B, BDNF, LARS1, IER3IP1, CUBN, FEM1C, STARD13, TRIT1, HMGB1, GPATCH4, HEATR1, IFITM1, ANKRD1, DARS1, B4GALT6, KCNT2, PDLIM7, MPHOSPH8, FUT8, KITLG, CCDC88A, DSE, BLM, SYTL2, PANX1, FTL, RNF217, SUCLA2, PDGFC, UBR5, BIVM, ATP1B1, ID1, PIK3R5, TES, MYPN, TMEM120A, MAPK1, PROCR, NPNT, PCOLCE2, AKTIP, ASB3, ADAMTS5, ENO3, PHLDB2, TXNDC2, MRPL33, CCDC80, SNX7, HSD11B1, NCF2, ALS2, ETS1, PSME2, FHOD3, RPS6KB1, CREG1, FOS, MSH6, RNF149, TSC22D3, CLIC4, NUP205, NT5C2, CD300LG, NCBP1, PRDX1, GCSH, SFN, SPARC, NUP50, FRMD6, CLPX, RAC1, TPM4, SIK2, CDK7, MYL6, APOL6, F3, LAMC2, LAMC1, SPART, MPHOSPH10, OSBPL1A, LRP8, MOCOS, TPM1, HSP90B1, CEP89, SOCS5, SLC25A25, RBMS1, DHX40, HSD17B6, NAV2, GRPEL2, PARP8, PEF1, CACNG8, DNAJB4, RRAS2, ENC1, BUB3, GNG11, NFE2L2, CFB, BAD, DAD1, PHLDA1, STAU2, RND3, IFNAR2, RIT1, MYO1B, TRIM16, LARP6, PTN, SKA2, SERTAD3, IBTK
Column: oncotarget-07-75874-s003.xlsx-Sheet1-Unnamed_8
Caption: Trastuzumab, Pertuzumab and combination of the HER2-targeted immunotherapies (Figure 6A; Supplementary Table S1 and **S2**)

Genes (244): COLEC11, TRPC6, PRKCD, RTN4, CACNG5, PLEKHH2, TMC6, VPS33A, RAB40C, CD82, COPS7A, PNKD, IFT122, FEM1A, HOXC6, SMPDL3A, SYK, CSNK2A2, TAFA3, SERINC2, RASSF6, ERBIN, TALDO1, ATP6V0C, VARS1, GABARAPL1, STEAP2, JUN, MLYCD, TPCN1, PDE1A, VPS18, PSMF1, DBNDD1, TMEM37, SPRR2E, CXXC1, ATP6V0E2, CDKN1A, SMAP2, HAGH, LDAF1, FOXA2, MGST2, HGD, CAMK1, FAM124B, CACNA2D1, SH3BP5, EDEM2, NMRAL1, EPHA6, SLC44A3, ARPC1A, MANBA, CEBPA, DST, ERBB2, NEK6, SPRED2, GRTP1, CACNB4, TGM3, ADCY1, TAB1, NRG4, TKT, GSTA2, PCBP2, FMO3, RNF183, COQ8A, LAMP1, CLCN3, BACH1, ATP5IF1, SLC9A1, GPX4, LOXL3, SYT1, BBOX1, VCP, BMP6, SMOX, TMEM154, HDAC5, RNF11, CMTM7, UBR4, GPR22, VEGFB, GLS2, PRKAB1, FNBP1, SH2D5, CD36, IL6R, APOBEC3H, MSTN, RXRA, LNPEP, SNX32, BLCAP, CLDN23, RBMS2, TMEM205, BAG3, ADGRG7, MAL, ERBB3, AKT1, SRXN1, RHBDF2, MMP24, KLHL21, SMARCC2, PRRX2, MICU1, FOXO1, SLC44A2, ASPSCR1, RAB3D, DECR2, STXBP5, GPRC5C, PIGT, GNA14, KRT17, ST6GAL1, SYVN1, MTX1, GPX2, LAMC3, SLC25A28, SIGIRR, GAS2, DAP, RTKN, PNPO, ADGRV1, ATP6V1C2, ALDH3A2, GMEB2, FKBPL, SLC3A1, DYNC1H1, LRIG1, PKP2, HBEGF, APOBEC3B, PRR13, TRRAP, STK31, CGGBP1, APOBEC2, NINJ1, RAB17, HSPB8, CORO7, TICAM1, GTF3C1, EPHX1, MMP9, DDC, HSPB1, FZD7, KCNH3, COQ7, ABCC1, PARP10, TRIM15, ZFAND5, SSH3, PACS2, ROPN1L, STK40, ATP6V1E2, DUSP6, CACNA2D2, CS, FGFR3, SHB, CYP2S1, USP21, ETNK1, FAM120A, NCOA6, GSR, APRT, EGLN2, SRC, SLC35D2, AGR2, DBT, RANGAP1, PIAS3, SPATS2, SOX17, YWHAZ, KRT16, CERS2, FSCN2, TMEM101, PCDHB5, MAPK4, SELENOW, ALDH3A1, ATP9A, BMP7, IRAG1, DNAJA3, BMP8A, DPP4, CACNA1H, MRPS26, OVOL2, CNOT3, NCOR1, KEAP1, SPNS1, NOTCH1, TMEM63A, APOBEC3F, MOB3B, USP10, SORD, PKHD1L1, ARAF, TRIM10, MLLT6, SLC45A4, LDHD, PITRM1, GPNMB, TFPI, FAIM2, HPN, MAP2K3, OSBP, SLPI, CRY2, VASN, GSS, ELMO3
Column: oncotarget-07-75874-s003.xlsx-Sheet1-Unnamed_10
Caption: Trastuzumab, Pertuzumab and combination of the HER2-targeted immunotherapies (Figure 6A; Supplementary Table S1 and **S2**)

Paper: PMC5342785
